Paper: PMC4041757
Gene lists read by software from the paper's tables and supplementary files (Rummagene). Names were converted to human gene symbols, whatever the organism studied; row order is not kept.

Column: pone.0098258.s001.docx-0-geneSymbol
Caption: When comparing VHS and STHS, 191 probes were significantly differentially expressed, listed in Additional **Table S1**  All 191 probes significantly differentially expressed. Of four of the 191 probes, the annotation could not be traced back. Of the remaining probes, 28 have a ‘genomic’ location for which no gene could be mapped at this moment. 159 Probes have a gene-name, of which 142 are unique. From the selection of most significant (P<0.003), unique probes with a threshold of log2 fold change of 1.5 (n = 19), eight were excluded; either for comprising chromosomal regions (n = 3) or clones that did not align (n = 5, marked with *). The eleven genes that remained, are written in bold and italic.(DOCX)  Click here for additional data file
Genes (90): BIN1 AIG1 COPRS CLEC12A GPSM1 TUT7 TRAK1 RGS2 RNF19B EDF1 ABCA8 CAMK2A MND1 WNK4 IFT46 CLIC6 CST7 GGA2 PM20D2 DCTN5 ZFTRAF1 C6 MAD2L2 CCNG1 SPAG6 S100A8 RIC1 ANGPTL2 KLHL7 SSPN PPFIBP2 MYO9B PHYH TKTL1 ADAM9 DFFA HEBP2 FNIP2 MARK3 GRINA GSN AAAS NDUFS7 ASPN PNISR TERB2 MAP7D1 CHI3L1 FUCA2 SH3RF3 CACNA2D1 TMEM219 ME3 SNAPC3 SRGN PPP4R3B LOXL3 SCPEP1 ULK4 CRIM1 OMG LGALS1 DHRS7 LBR ABCA9 LAMP2 SRC NRG1 NDUFB10 GNG2 UBQLN2 CCNDBP1 LAPTM4B SDCBP DENND2D S100A12 EIF3J ARHGAP45 COMP R3HDM2 PROS1 CD9 TFB1M CMPK1 SIMC1 SF3B1 TEX14 UBR1 PDGFRL USP3
